Paper: PMC11505177
Gene lists read by software from the paper's tables and supplementary files (Rummagene). Names were converted to human gene symbols, whatever the organism studied; row order is not kept.

Column: biomedicines-12-02289.nxml-Table_2-mRNA
Genes (5): VEGFA, GAPDH, IL15, INHBA, SLURP1
